Paper: PMC12092627
Source: Rummagene, which extracts columns of genes from supplementary tables. Genes are given as human symbols even where the study used another organism, and not in the table's order.

Column: 41698_2025_897_MOESM1_ESM.pdf-0-Unnamed_1
Genes (16): BST2, CD14, CD163, CD33, CD34, CD4, CD68, CD74, CX3CR1, FOXP3, IFITM3, KDR, NCAM1, NFKB1, PTPRC, TP53

Column: 41698_2025_897_MOESM1_ESM.pdf-1-Unnamed_1
Genes (7): CD14, CD163, CD34, CD4, CD68, CD8A, NCAM1

Column: 41698_2025_897_MOESM1_ESM.pdf-3-CD16
Genes (13): CD163, CD27, CD4, CD44, CD68, CD74, CD8A, HLA-E, IDO1, IFITM3, KIT, PECAM1, PTPRC

Column: 41698_2025_897_MOESM1_ESM.pdf-4-Unnamed_0
Genes (6): CD14, CD163, CD34, CD4, CD68, CD8A
